Gene lists read by software from the paper's tables and supplementary files (Rummagene). Names were converted to human gene symbols, whatever the organism studied; row order is not kept.

Genes (103): RYR2 FGF2 SGPL1 PDE4D NKX2-5 TRDN MYH7B MYBPC3 NPPB ALPK3 MYL4 IL11RA PLN SLC5A1 ASB2 AQP1 GATA4 RBM20 ANKRD1 MFN2 STC1 MYL3 GJA5 HEY2 ACTC1 TPM1 MYOZ2 PNMT ADIPOQ ZFPM2 TRIM63 HSPB7 MYOM2 ART3 MYL7 FABP4 ADM MYH6 CTNNB1 CKM BDNF MTTP MB HMGB2 MYL2 FGF23 TRPV1 NOTCH1 MYOM1 SORBS2 FHL2 ADIPOR1 ADIPOR2 MYH7 ACTN2 CXCR4 GATA6 JPH2 TNNC1 VLDLR CKB ACTA1 TBX20 TXLNB CD36 TCAP NPPC SMPX TTN CASQ2 PDE1A RBM24 HAND1 MITF RRAD TNNT2 LOX ADPRHL1 FMOD CSRP3 CCN2 SOX18 PYGM CORO6 GPIHBP1 SPEG PDLIM5 ATP2A2 DES ENO3 NPPA SLN BMP4 TNNI3 TNNI1 HAMP STRN NEXN HAND2 DMD CKMT2 CPT1A OBSCN
Column: 41467_2025_67220_MOESM3_ESM.xlsx-Supplementary_Data_1-Supplementary_Data_1_CM-marker_genes_and_HK_genes_used_in_Fig_2

Genes (134): APLP2 CCNI RPS14 RPL36AL EEF2 RPL32 RPS10 RPL7A RPL36 RPS8 SOD1 RPS27 NISCH RPS18 COX4I1 ALDH2 CST3 HSPA5 HSP90AB1 RPL19 RPS13 LAMP1 GAPDH RHOB NEDD4 RPS11 RPS9 RPL26 TXNIP HSPA8 CALM1 RHOA DSTN RPLP0 SERPINH1 RPS27A EIF5A SLC25A3 RPL23A GABARAP RABAC1 GLUL HNRNPA2B1 RPS5 MYADM RPS20 GSTM1 CANX RPS3A RPS7 RPL13A CRIP2 RPS4X RAC1 SRSF2 MRFAP1 EEF1B2 NFIB GNAS RPL18 LAPTM4A TPT1 BSG PRKAR1A ARF1 EIF4G2 COX6C RPS26 HSPB1 CALM2 RPS2 LAMB2 RPL39 UBB LAMP2 ATP6AP1 CTNNB1 RPL8 DDX5 RPS3 RPS17 RPL18A UQCRH RPL38 EEF1D RPL9 YBX1 RPS6 RPL23 COX6B1 CALU BLOC1S1 SERINC1 PTP4A2 FTH1 CALM3 FKBP1A DBI EIF4A2 RPL4 RPS15 CNBP CALR PNRC1 RPS24 RPL22 RPS29 CD81 NR1D1 CAPNS1 SQSTM1 RPL34 RPL10 PSAP COX6A1 YWHAE CTSD NFIX BTF3 RPL7 RPLP1 HSP90B1 PFN1 LPL ALDOA ITGB1 RPL28 RPL35 COX8A RPL13 UBA52 ITM2B RPS28 ZBTB20
Column: 41467_2025_67220_MOESM3_ESM.xlsx-Supplementary_Data_1-Unnamed_1

Genes (7): KCNH2 MYL2 TBX5 HEY2 KCNJ2 MYH7 SCN5A
Column: 41467_2025_67220_MOESM3_ESM.xlsx-Supplementary_Data_10-Supplemental_Data_10_Oligo_sequences

Paper: PMC12796357
